Paper: PMC5520225
Source: Rummagene, which extracts columns of genes from supplementary tables. Genes are given as human symbols even where the study used another organism, and not in the table's order.

Column: 13075_2017_1378_MOESM2_ESM.docx-0-Additional_file_2_Table_S2
Caption: (tocilizumab plus methotrexate, 19 (n = 14 achieved sDFR, n = 5 controls); tocilizumab, **2**  Description of the differentially co-expressed genes in the salmon module (tocilizumab plus methotrexate arm), the purple module (tocilizumab arm), and the black module (methotrexate arm). (DOCX 22 kb)
Genes (39): ADCK2, ATP5MC1, CDC16, CEBPZOS, CMPK1, COX6C, DYNC2LI1, ENGASE, EP300, FRMD6, GADD45GIP1, GTF2H5, HIVEP3, ITPKA, KHDRBS1, LY75, NENF, PCNP, PFDN4, PYURF, RPL10, RPL22, RPL27A, RPL34, RPL39, RPLP1, RPS12, RPS13, RPS20, RPS29, RPS7, RPUSD4, RSL24D1, SNRPD2, SSR4, TAF11, TMEM203, TRUB1, UFM1

Column: 13075_2017_1378_MOESM2_ESM.docx-0-Additional_file_2_Table_S2_1
Genes (40): ADCK2, ATP5MC1, CDC16, CEBPZOS, CMPK1, COX6C, DYNC2LI1, ENGASE, EP300, FRMD6, GADD45GIP1, GTF2H5, HIVEP3, ITPKA, KHDRBS1, LY75, NENF, PCNP, PFDN4, PYURF, RPL10, RPL22, RPL27A, RPL34, RPL39, RPLP1, RPS12, RPS13, RPS20, RPS29, RPS7, RPUSD4, RSL24D1, SNRPD2, SSR4, TAF11, TMEM203, TRUB1, TSLIG2, UFM1

Column: 13075_2017_1378_MOESM2_ESM.docx-1-Additional_file_1_continued
Genes (41): ADAM8, ADRB2, ARG1, ASB3, ATP10D, BSPRY, CACNA1D, CAPN8, CD177, CD83, CHIT1, CMKLR1, CPEB2, CPXM1, CYTH4, DBI, DCLK2, DHTKD1, DTX4, DZIP1L, FAR2, GADD45B, GADD45G, HIGD1A, HP, HTR7, IFNG, ISL2, METTL27, OXGR1, RCBTB1, SCCPDH, SH3BP4, SLCO4C1, SPNS3, TEX22, TMEM164, TP53I11, USP49, VAV3, ZSCAN9

Column: 13075_2017_1378_MOESM2_ESM.docx-1-Additional_file_1_continued_1
Genes (40): ADAM8, ADRB2, ARG1, ATP10D, BSPRY, CACNA1D, CAPN8, CD177, CD83, CHIT1, CMKLR1, CPEB2, CPXM1, CYTH4, DBI, DCLK2, DHTKD1, DTX4, DZIP1L, FAR2, GADD45B, GADD45G, HIGD1A, HP, HTR7, IFNG, ISL2, METTL27, OXGR1, RCBTB1, SCCPDH, SH3BP4, SLCO4C1, SPNS3, TEX22, TMEM164, TP53I11, USP49, VAV3, ZSCAN9

Column: 13075_2017_1378_MOESM2_ESM.docx-2-Additional_file_1_continued; 13075_2017_1378_MOESM2_ESM.docx-2-Additional_file_1_continued_1
Genes (30): IL12A, LAMTOR5, MAP1LC3B, MARK4, MCEMP1, MGST1, NTAN1, ORM1, PCDHGB3, PCOLCE2, PGLYRP1, PMAIP1, PROB1, RANBP9, RETN, RNASE2, S100A8, SESN3, SIX5, SLPI, SOCS1, SPRY2, TMEM97, VOPP1, ZDHHC3, ZNF391, ZNF487, ZNF585B, ZNF627, ZNF793
